Paper: PMC5291451 (part 3 of 3)
Gene lists read by software from the paper's tables and supplementary files (Rummagene). Names were converted to human gene symbols, whatever the organism studied; row order is not kept.

Column: pone.0170458.s007.xlsx-Sheet1-Unnamed_9
Genes (1124): ABCA1, ABCA12, ABCA3, ABCA7, ABCB5, ABCB6, ABCC1, ABCC11, ABCC2, ABCC4, ABCG1, ABRA, ABTB1, ACE, ACE2, ACIN1, ACLY, ACP1, ACP3, ACTL6A, ACVR1, ACVR1B, ACVRL1, ADA, ADAM12, ADAM17, ADAM8, ADAP1, ADAP2, ADCY1, ADCY2, ADCY3, ADD1, ADI1, ADIPOR1, ADORA2A, ADRA2A, ADRA2C, ADRB1, ADRB2, ADRM1, ADSS2, AFAP1L1, AFDN, AGPAT3, AGRN, AGTR1, AHNAK, AHNAK2, AIP, AKAP10, AKAP7, AKT1, AKT3, AKTIP, ALDH3A1, ALOX15, ALOX15B, AMBP, AMER1, AMER2, AMN, AMOT, ANGPT1, ANK1, ANK2, ANK3, ANKRD11, ANKRD13A, ANKRD20A1, ANO10, ANO4, ANO5, ANO6, ANO7, ANO8, ANO9, ANXA1, ANXA2, ANXA3, ANXA4, ANXA8, AOC3, APBB1, APC, APCDD1, APH1A, APLP1, APOB, APP, AQP1, AQP2, AQP3, AQP4, AQP5, AQP7, ARC, ARF6, ARFGAP2, ARHGEF1, ARHGEF39, ARL4A, ARL4C, ARL4D, ARRB2, ARRDC1, ARRDC2, ARRDC3, ARRDC4, ASPH, ATP10D, ATP11C, ATP1A1, ATP1A2, ATP1A3, ATP1B1, ATP1B3, ATP2B2, ATP2B3, ATP2B4, ATP5F1A, ATP5F1B, ATP5PO, ATP6AP2, ATP6V0A1, ATP6V0A2, ATP6V0A4, ATP6V0D2, ATP6V1B1, ATP6V1G3, ATP7A, ATP7B, ATP8A1, ATP8A2, ATP8B1, ATP8B2, ATP8B4, ATXN10, AXIN1, B2M, B4GALT1, BACE1, BAG3, BAG4, BAIAP2L1, BAMBI, BASP1, BCAP31, BCAR1, BCORL1, BDKRB2, BEST1, BFSP1, BFSP2, BICD2, BLVRB, BMPR1A, BMPR2, BNC2, BRCA1, BRSK1, BSG, BST2, BTK, BTN3A1, BTN3A2, BTN3A3, C1QTNF1, C2CD5, C5AR1, C5AR2, C6orf89, C9, CA2, CA4, CA9, CABP1, CABP2, CACNA1A, CACNA1C, CACNA1S, CACNB4, CADM1, CALCRL, CALD1, CALHM1, CALY, CAPN1, CAPN2, CAPS, CARD11, CAV1, CAV2, CAV3, CAVIN1, CBL, CCDC124, CCDC62, CCDC70, CCDC8, CCDC88A, CCNY, CCR1, CCR2, CCR5, CCR7, CCRL2, CCT3, CD160, CD164, CD19, CD2, CD244, CD247, CD28, CD320, CD33, CD34, CD36, CD3E, CD4, CD44, CD5, CD55, CD59, CD63, CD70, CD72, CD79B, CD81, CD8A, CD93, CDAN1, CDC42, CDC42EP1, CDC42EP2, CDC42EP4, CDC42SE2, CDCA5, CDH1, CDH13, CDH17, CDH3, CDH4, CDK14, CDK16, CEACAM5, CELSR1, CEP89, CFAP410, CFAP418, CFTR, CHD1L, CHMP4A, CHMP4B, CHP1, CHP2, CHRM2, CIB1, CIP2A, CLASP2, CLDN14, CLDN17, CLDN19, CLDN8, CLIC4, CLN3, CLRN1, CMKLR1, CNKSR2, CNST, COG3, COL25A1, COPRS, CORIN, CORO1A, CR1, CRHR1, CRIPTO, CROCC, CRTAM, CRTC1, CSDE1, CSNK1D, CSNK2B, CTLA4, CTNNB1, CTNND1, CTNS, CTSG, CUBN, CUL4B, CXADR, CXCR3, CXCR4, CYBB, CYLD, CYP4A11, CYP4F2, CYTH1, CYTH2, CYTH3, CYTH4, DAAM1, DAB2, DAB2IP, DAG1, DAGLB, DAPP1, DCBLD2, DCSTAMP, DDX23, DDX50, DGKD, DGKG, DGKK, DGKQ, DIRAS1, DIRAS2, DKK1, DLG1, DMTN, DNAAF1, DNAAF4, DNAJB4, DNAJC5, DNER, DPEP1, DPP3, DPP4, DRD1, DRD3, DRD4, DRD5, DSG1, DSG2, DSP, DSTYK, DVL1, DYNC1LI1, DYSF, EBAG9, ECE1, EEA1, EFNA5, EGFR, EHMT1, EIF2B1, EIF5, ELAPOR1, ELMO1, ENAH, ENG, ENO3, ENOX2, ENPP1, ENPP6, EPB41L3, EPB41L5, EPCAM, EPHA1, EPHA2, EPHA3, EPHA5, EPHB1, EPHB3, EPHB4, EPN3, EPS15, EPS8L2, ERBB2, ERBB3, ERBB4, ERBIN, ERMAP, ESD, ESR1, ESYT2, ESYT3, EVA1A, EZR, F11R, F2R, F2RL1, FANCG, FAS, FASN, FAT1, FCAR, FCGR1A, FCGR3A, FCHO1, FCN1, FER, FERMT2, FES, FFAR2, FFAR3, FGA, FGB, FGF10, FGFR1, FGFR2, FGFR3, FGFR4, FGFRL1, FGG, FHL1, FLCN, FLNA, FLNB, FLNC, FLT1, FLT4, FNIP2, FOLR1, FOLR2, FRMPD2, FXYD6, FYN, FZD2, FZD3, FZD4, FZD7, FZD9, G6PD, GAB2, GABBR1, GABBR2, GAP43, GAPDH, GAS1, GCA, GCC1, GCGR, GEM, GFRA3, GGT1, GHR, GHRHR, GJA5, GLE1, GNAI1, GNAI2, GNAI3, GORASP2, GOT2, GP1BA, GPBAR1, GPBP1, GPC4, GPD1L, GPI, GPIHBP1, GPR143, GPR183, GPR20, GPR35, GPR37, GPR55, GPR65, GPR85, GPRC5A, GRB14, GRIK3, GRIN1, GRK5, GRM4, GRM6, GSK3B, GSTP1, GUCA1A, HAS2, HAUS7, HCFC2, HCN1, HCN2, HCN3, HCN4, HDAC11, HEPH, HIC2, HINT1, HJV, HLA-DRA, HLA-DRB1, HMGCS1, HMOX2, HOMER2, HOMER3, HPN, HRAS, HSCB, HTR1A, HTR1D, HTR2A, HTR2B, HTR2C, HVCN1, HYAL2, HYCC1, HYLS1, IFI30, IFITM3, IFNAR2, IFNGR2, IGFLR1, IHH, IKZF3, IL16, IL1RAPL1, IL6R, INO80B, INPP5K, INSR, IQGAP1, ITCH, ITGA2, ITGA3, ITGA4, ITGA6, ITGAV, ITGB3, ITGB4, ITM2B, ITM2C, ITPR2, ITPR3, ITPRID2, ITSN1, JAG1, JAML, JUP, KATNIP, KCNA5, KCNE1, KCNE2, KCNG3, KCNH2, KCNJ11, KCNJ4, KCNJ6, KCNMA1, KCNMB2, KCNMB3, KCNMB4, KCNQ1, KCNS1, KCNS3, KDR, KIAA0319, KIF18B, KIR2DL1, KIRREL1, KLF5, KLF9, KLHL7, KNTC1, KRIT1, LAMP5, LAMTOR1, LANCL2, LAX1, LCK, LCP1, LDLR, LDLRAP1, LGR4, LGR5, LIG4, LILRB1, LIMA1, LIN7C, LIPH, LIPI, LMAN2, LPAR6, LPO, LPXN, LRATD2, LRP12, LRP5, LRP6, LRPAP1, LRRC8A, LRRFIP1, LUC7L3, LY6K, LYN, MACF1, MADD, MAEA, MAGI2, MALL, MAP1B, MAP2K1, MAP2K2, MAP4, MAPKAP1, MAPT, MARCKSL1, MARK1, MARK2, MARK3, MARVELD2, MAS1, MAS1L, MBD3L1, MC1R, MCAM, MCC, MCMBP, MCOLN1, MCTS1, MDH2, MELK, MELTF, MET, METAP2, MFSD2A, MGST2, MICA, MIEN1, MLC1, MLKL, MME, MPDZ, MPHOSPH8, MPHOSPH9, MPIG6B, MPL, MRAP, MRAP2, MRC1, MRPL42, MSH6, MSN, MTFR1, MTM1, MTNR1A, MTPAP, MUC13, MUC17, MUC20, MVB12B, MYH9, MYO10, MYO1A, MYO1C, MYO1G, MYOF, NAIF1, NCAM1, NCBP1, NCS1, NDRG1, NEDD4L, NEU3, NF2, NFATC2, NFE2L2, NFKBIA, NHERF1, NHERF2, NIBAN1, NIBAN2, NISCH, NKD2, NLGN4X, NLRP10, NMBR, NMT1, NMT2, NOD1, NOD2, NOTCH2, NPC1, NPFFR2, NPHS2, NRG1, NRP1, NRSN2, NSF, NSFL1C, NT5E, NTRK1, NTRK2, NUBP1, NUP35, OAS3, OCLN, OCRL, OGT, OLFM4, OLR1, OPRD1, OPRL1, OR51E2, ORAI1, ORC1, ORC2, OSBPL3, OSBPL6, OSBPL7, P2RX2, PAFAH1B2, PAG1, PAK1, PAK1IP1, PALM, PALS1, PANX1, PARD6B, PARM1, PCDHA1, PCDHB4, PCSK9, PDE2A, PDGFC, PDGFRA, PDGFRB, PDPK1, PDS5A, PDXP, PDYN, PDZD11, PFKM, PGM5, PHB1, PHF7, PHLDA3, PHLDB2, PI4K2A, PICK1, PIGR, PIGU, PIGY, PIK3C2A, PIP5K1A, PJA2, PKD2, PKHD1, PKM, PKP1, PKP2, PKP3, PKP4, PLA2R1, PLCE1, PLCG1, PLCG2, PLEKHA1, PLEKHH2, PLG, PLP1, PLP2, PLSCR1, PLSCR4, PODXL, POLE, PON2, POPDC1, PPIL2, PPP1R12B, PPP1R13B, PPP1R9B, PPP4C, PPP6R3, PRC1, PRKAR2A, PRKAR2B, PRKCA, PRKCB, PRKCD, PRKCE, PRKCH, PRKD1, PRKG1, PRMT7, PRMT8, PROM1, PRSS8, PRTN3, PSEN1, PSEN2, PSENEN, PTCH1, PTCHD1, PTEN, PTGDR, PTGFR, PTGIR, PTH1R, PTP4A1, PTPN1, PTPN12, PTPN13, PTPN2, PTPN22, PTPN3, PTPN4, PTPN7, PTPRC, PTPRCAP, PTPRE, PTPRJ, PTPRT, PXK, PXN, PYGL, RAB10, RAB13, RAB21, RAB22A, RAB23, RAB35, RABEPK, RACGAP1, RAF1, RALA, RALB, RALGAPA2, RAMP1, RAMP3, RAP2B, RAP2C, RAPGEF6, RASA3, RASA4, RASAL1, RASGRP2, RASSF1, RASSF3, RCCD1, RDX, RELL1, REPS1, RET, RFFL, RFTN1, RHAG, RHBDF2, RHBDL2, RHBG, RHCG, RHO, RHOB, RHOQ, RIC8B, RIF1, RILPL1, RIN1, RNF169, RNF34, RNF43, RP2, RPSA, RRP8, RTN4RL1, RTN4RL2, RYR1, S100A16, S100A6, S1PR1, S1PR2, S1PR3, SAMHD1, SCAMP5, SCARB1, SCN3B, SCN4B, SCN5A, SCNN1A, SCNN1B, SCNN1D, SCNN1G, SCRIB, SCUBE1, SDCBP, SELP, SEMA4D, SERPINA5, SERPINE2, SETDB1, SGIP1, SGMS2, SH2B2, SH3D19, SHC1, SHROOM4, SIT1, SKAP1, SKAP2, SLC11A2, SLC14A1, SLC16A1, SLC16A3, SLC16A7, SLC17A3, SLC17A5, SLC19A2, SLC1A5, SLC22A11, SLC22A12, SLC22A13, SLC22A17, SLC22A4, SLC22A5, SLC22A6, SLC22A8, SLC22A9, SLC23A1, SLC23A2, SLC26A11, SLC26A6, SLC26A8, SLC26A9, SLC29A1, SLC29A2, SLC2A1, SLC2A4, SLC30A1, SLC30A5, SLC30A8, SLC34A2, SLC35G1, SLC35G2, SLC38A3, SLC39A1, SLC39A14, SLC39A2, SLC39A4, SLC39A6, SLC3A2, SLC40A1, SLC41A3, SLC46A1, SLC4A1, SLC4A4, SLC50A1, SLC51A, SLC51B, SLC52A1, SLC52A2, SLC52A3, SLC5A7, SLC67A1, SLC6A3, SLC6A4, SLC6A5, SLC7A5, SLC7A8, SLC8A1, SLC9A1, SLC9A6, SLCO1B3, SLITRK6, SMAD7, SMAGP, SMURF1, SNAP23, SNCA, SNX18, SNX5, SNX9, SOD1, SORT1, SPART, SPG11, SPHK1, SPPL2B, SRA1, SRC, SRPK1, SSH1, STAB1, STAB2, STAG2, STAMBP, STAT2, STEAP2, STIM1, STIM2, STK10, STOM, STOML2, STRAP, STRN3, STUB1, STX2, STX3, STX4, STXBP1, STXBP2, STXBP3, STYK1, SUCLG2, SUDS3, SURF2, SUSD2, SVIL, SYMPK, SYTL1, SYTL2, TAAR5, TACR1, TAS2R16, TBC1D10A, TBC1D10B, TBC1D10C, TCHP, TCIRG1, TDG, TEK, TESC, TF, TGFA, TGFBR1, TGFBR2, TGFBR3, TGM3, TH, THBS1, THY1, TIAM1, TICAM2, TIRAP, TJP1, TJP2, TLN1, TLR2, TLR4, TLR7, TLR9, TM4SF1, TMEM100, TMEM123, TMEM127, TMEM198, TMEM47, TMEM50B, TMEM8B, TMEM97, TMPRSS2, TMPRSS5, TMPRSS6, TNF, TNFRSF11A, TNFRSF21, TNFRSF25, TNFSF15, TNK2, TOPBP1, TRABD2A, TRABD2B, TRAF6, TRAT1, TRDN, TRIM4, TRIP6, TRPC1, TRPC3, TRPC4, TRPC6, TRPM4, TRPV2, TRPV5, TSG101, TSPAN1, TSPAN14, TSPAN15, TSPAN33, TSPAN4, TSPAN5, TSPAN9, TSPYL2, TTC17, TTF1, TTYH3, TULP1, TULP3, UBAC1, UBQLN2, UBR2, UCHL1, ULBP1, ULBP2, ULBP3, UMOD, UNC93A, UPF3A, USP21, USP4, USP6, USP6NL, USP8, UTRN, VAPA, VASP, VCAM1, VIM, WBP4, WDR6, WNT2, WWOX, XG, XKR8, XPC, XPO6, YES1, YIPF4, YKT6, YWHAH, ZACN, ZAP70, ZBTB33, ZC3HAV1, ZDHHC20, ZDHHC21, ZDHHC5, ZHX2, ZNF185, ZNRF2, ZNRF3

Column: pone.0170458.s007.xlsx-Sheet3-ENSG00000002330
Genes (1089): AADAT, AARS2, AASS, ABAT, ABCA9, ABCB10, ABCB6, ABCB7, ABCB8, ABCC12, ABCD1, ABCD2, ABCD3, ABCF2, ABHD10, ABHD11, ACAA1, ACAA2, ACACB, ACAD10, ACAD11, ACAD8, ACAD9, ACADL, ACADM, ACADS, ACADSB, ACADVL, ACAT1, ACAT2, ACLY, ACO1, ACO2, ACOT13, ACOT2, ACOT9, ACOX3, ACP6, ACSF2, ACSF3, ACSL1, ACSL4, ACSL5, ACSM1, ACSM2A, ACSM3, ACSM4, ACSM5, ACSS1, ACYP2, ADCK1, ADCK2, ADCK5, ADHFE1, ADO, ADSL, AFG1L, AFG3L2, AGK, AGMAT, AGPAT5, AGPS, AGR2, AGXT, AGXT2, AIFM1, AIFM2, AIFM3, AK2, AK3, AK4, AKAP1, AKAP10, AKR1B15, AKR7A2, ALAS1, ALAS2, ALDH18A1, ALDH1B1, ALDH1L1, ALDH1L2, ALDH2, ALDH3A2, ALDH4A1, ALDH5A1, ALDH6A1, ALDH7A1, ALDH9A1, ALKBH1, ALKBH7, AMACR, AMT, ANGEL2, ANKRD26, APEX2, APOO, APOOL, ARG2, ARMC1, ARMC10, AS3MT, ASAH2, ATAD1, ATAD3A, ATAD3B, ATIC, ATP10D, ATP5F1A, ATP5F1B, ATP5F1C, ATP5F1D, ATP5F1E, ATP5IF1, ATP5MC1, ATP5MC2, ATP5MC3, ATP5ME, ATP5MF, ATP5MF-PTCD1, ATP5MG, ATP5MK, ATP5PB, ATP5PD, ATP5PF, ATP5PO, ATPAF1, ATPAF2, AUH, AURKAIP1, BAK1, BAX, BBOX1, BCAT1, BCAT2, BCKDHA, BCKDHB, BCKDK, BCL2, BCL2L13, BCS1L, BDH1, BID, BLOC1S1, BOLA1, BPHL, C15orf61, C1QBP, C2orf69, C6orf136, C8orf82, CA5A, CA5B, CARS2, CASP8, CBR4, CCDC127, CCDC136, CCDC51, CCDC90B, CCT7, CDC25C, CERK, CHAT, CHCHD1, CHCHD10, CHCHD2, CHCHD3, CHCHD4, CHCHD5, CHCHD6, CHCHD7, CHDH, CISD1, CKMT1A, CKMT1B, CKMT2, CLIC4, CLPB, CLPP, CLPX, CLYBL, CMC1, CMC2, COA1, COA3, COA5, COA6, COA7, COA8, COASY, COMT, COMTD1, COQ10A, COQ10B, COQ2, COQ3, COQ4, COQ5, COQ6, COQ7, COQ8A, COQ8B, COQ9, COX10, COX11, COX14, COX15, COX16, COX17, COX18, COX20, COX4I1, COX4I2, COX5A, COX5B, COX6A1, COX6A2, COX6B1, COX6B2, COX6C, COX7A1, COX7A2, COX7A2L, COX7B, COX7C, COX8A, COX8C, COXFA4, COXFA4L3, CPOX, CPS1, CPT1A, CPT1B, CPT1C, CPT2, CRAT, CRLS1, CROT, CRY1, CRYZ, CS, CTPS2, CTU1, CYB5B, CYB5R1, CYB5R2, CYC1, CYCS, CYP11A1, CYP11B1, CYP11B2, CYP24A1, CYP27A1, CYP27B1, D2HGDH, DACT2, DAP3, DARS2, DBT, DCAF5, DCAKD, DCXR, DDAH1, DDX28, DECR1, DELE1, DEPP1, DGLUCY, DGUOK, DHODH, DHRS1, DHRS4, DHRS4L2, DHTKD1, DHX29, DIABLO, DLAT, DLD, DLST, DMAC2, DMAC2L, DMGDH, DNAJA3, DNAJC11, DNAJC15, DNAJC19, DNAJC27, DNAJC30, DNAJC4, DNLZ, DRG2, DUS2, DUSP26, DUT, EARS2, ECH1, ECHDC3, ECHS1, ECI1, ECI2, ECSIT, EEFSEC, EFHD1, EHHADH, ELAC2, ELN, EMC2, ENDOG, ERAL1, ETFA, ETFB, ETFDH, ETFRF1, ETHE1, EXOG, FAHD1, FAHD2A, FAM162A, FAM185A, FARS2, FASN, FASTK, FASTKD1, FASTKD2, FASTKD3, FASTKD4, FASTKD5, FDPS, FDX1, FDX2, FDXR, FECH, FH, FIS1, FITM2, FKBP10, FKBP8, FLAD1, FMC1, FOXRED1, FPGS, FTH1, FTMT, FUNDC2, FXN, GADD45GIP1, GALC, GARS1, GATB, GATC, GATD3, GATM, GCAT, GCDH, GCSH, GDAP1, GFER, GFM1, GFM2, GHITM, GK, GK2, GLDC, GLOD4, GLRX, GLRX2, GLRX5, GLS, GLS2, GLUD1, GLYAT, GLYCTK, GMPPB, GNG5, GOT2, GPAM, GPD1, GPD2, GPT2, GPX1, GPX4, GRHPR, GRPEL1, GRPEL2, GRSF1, GSR, GSTK1, GSTZ1, GTPBP10, GTPBP3, GTPBP6, GTPBP8, GUF1, GUK1, HADH, HADHA, HADHB, HAGH, HAO2, HARS2, HCCS, HDDC2, HDHD3, HDHD5, HEBP1, HEMK1, HIBADH, HIBCH, HIGD1A, HIGD2A, HINT2, HK1, HK2, HK3, HMGCL, HMGCS2, HOGA1, HSCB, HSD17B10, HSD17B4, HSD3B1, HSDL1, HSDL2, HSPA9, HSPB7, HSPD1, HSPE1, HTRA2, IARS2, IBA57, IDE, IDH1, IDH2, IDH3A, IDH3B, IDH3G, IDI1, IMMP2L, IMMT, IQCE, IREB2, ISCA1, ISCA2, ISCU, ISOC2, IVD, KARS1, KGD4, KIF1B, KRT5, KYAT3, KYNU, L2HGDH, LACTB, LACTB2, LAMC1, LAMTOR5, LAP3, LARS2, LDHA, LDHAL6B, LDHB, LDHD, LETM1, LETMD1, LIAS, LIPT1, LIPT2, LOC102724023, LONP1, LRPPRC, LYRM1, LYRM2, LYRM4, LYRM7, MACROD1, MAIP1, MALSU1, MAOA, MAOB, MARS1, MARS2, MAT2B, MAVS, MCAT, MCCC1, MCCC2, MCEE, MCU, MCUR1, MDH1, MDH2, ME1, ME2, ME3, MECR, METAP1D, METTL15, METTL17, METTL8, MFN1, MFN2, MGARP, MGME1, MGST3, MICOS10, MICOS13, MICU1, MICU2, MIEF1, MIMS1, MIPEP, MISO1, MIX23, MLYCD, MMAB, MMACHC, MMADHC, MMUT, MOBP, MOCS1, MPC1, MPC2, MPST, MPV17, MPV17L2, MRM1, MRM2, MRM3, MRPL1, MRPL10, MRPL11, MRPL12, MRPL13, MRPL14, MRPL15, MRPL16, MRPL17, MRPL18, MRPL19, MRPL2, MRPL20, MRPL21, MRPL22, MRPL23, MRPL24, MRPL27, MRPL28, MRPL3, MRPL30, MRPL32, MRPL33, MRPL34, MRPL35, MRPL36, MRPL37, MRPL38, MRPL39, MRPL4, MRPL40, MRPL41, MRPL42, MRPL43, MRPL44, MRPL45, MRPL46, MRPL47, MRPL48, MRPL49, MRPL50, MRPL51, MRPL52, MRPL53, MRPL54, MRPL55, MRPL57, MRPL58, MRPL9, MRPS10, MRPS11, MRPS12, MRPS14, MRPS15, MRPS16, MRPS17, MRPS18A, MRPS18C, MRPS2, MRPS21, MRPS22, MRPS23, MRPS24, MRPS25, MRPS26, MRPS27, MRPS28, MRPS30, MRPS31, MRPS33, MRPS34, MRPS35, MRPS5, MRPS6, MRPS7, MRPS9, MRRF, MRS2, MSRA, MSRB2, MTARC1, MTARC2, MTCH1, MTCH2, MTCP1, MTERF1, MTERF2, MTERF3, MTERF4, MTFMT, MTFP1, MTFR1, MTG1, MTG2, MTHFD1, MTHFD1L, MTHFD2, MTHFD2L, MTHFS, MTIF2, MTIF3, MTO1, MTPAP, MTRES1, MTRF1, MTRF1L, MTX1, MTX2, MUL1, MUTYH, MYL10, NADK2, NAGS, NARS1, NARS2, NAXD, NAXE, NBR1, NCOA4, NDUFA1, NDUFA10, NDUFA11, NDUFA12, NDUFA13, NDUFA2, NDUFA3, NDUFA5, NDUFA6, NDUFA7, NDUFA8, NDUFA9, NDUFAB1, NDUFAF1, NDUFAF2, NDUFAF3, NDUFAF4, NDUFAF5, NDUFAF6, NDUFAF7, NDUFAF8, NDUFB10, NDUFB11, NDUFB2, NDUFB3, NDUFB4, NDUFB5, NDUFB6, NDUFB7, NDUFB8, NDUFB9, NDUFC1, NDUFC2, NDUFS1, NDUFS2, NDUFS3, NDUFS4, NDUFS5, NDUFS6, NDUFS7, NDUFS8, NDUFV1, NDUFV2, NDUFV3, NEU4, NFS1, NFU1, NFXL1, NGRN, NIF3L1, NIPSNAP1, NIPSNAP2, NIPSNAP3A, NIPSNAP3B, NIT1, NLN, NLRX1, NME1, NME1-NME2, NME2, NME3, NME4, NME6, NNT, NOA1, NRDC, NSUN3, NSUN4, NT5C, NT5C3A, NT5DC2, NT5DC3, NT5M, NTHL1, NUBPL, NUCB2, NUDT13, NUDT19, NUDT2, NUDT6, NUDT8, NUDT9, OAT, OCIAD1, ODAD2, OGDH, OGDHL, OGG1, OMA1, OPA1, OPA3, OSGEPL1, OTC, OXA1L, OXCT1, OXLD1, OXNAD1, OXR1, OXSM, P4HB, PACRG, PAICS, PAK5, PAM16, PANK2, PARK7, PARL, PARS2, PC, PCBD2, PCCA, PCCB, PCK2, PDE12, PDF, PDHA1, PDHA2, PDHB, PDHX, PDK1, PDK2, PDK3, PDK4, PDP1, PDP2, PDPR, PDSS1, PDSS2, PEX11B, PGAM5, PGS1, PHB1, PHB2, PHYH, PHYHIPL, PHYKPL, PIGY, PINK1, PISD, PITRM1, PLA2G15, PLGRKT, PLPBP, PMPCA, PMPCB, PNKD, PNPLA8, PNPO, PNPT1, POLDIP2, POLG, POLG2, POLRMT, PPA2, PPIF, PPM1K, PPOX, PPTC7, PRDX1, PRDX2, PRDX3, PRDX4, PRDX5, PRDX6, PRELID1, PRELID2, PRELID3A, PRELID3B, PREPL, PRODH, PRODH2, PRORP, PRR5L, PRSS35, PRXL2A, PSTK, PTCD1, PTCD2, PTCD3, PTGES2, PTGR2, PTGR3, PTPMT1, PTRH1, PTRH2, PTS, PUS1, PUSL1, PXMP2, PYCR1, PYCR2, PYURF, QDPR, QRSL1, QTRT1, RAB11A, RAB11B, RAB11FIP5, RAB1B, RAB24, RAB32, RAB35, RAB3D, RAB4B, RAB5IF, RAB8B, RARS1, RARS2, RBFA, RCC1L, RCN2, RDH13, RDH14, REXO2, RFK, RHOA, RHOT1, RHOT2, RIDA, RILP, RIPOR3, RMDN1, RMDN3, RMND1, RNASEH1, ROMO1, RPIA, RPL10A, RPL34, RPL35A, RPS14, RPS15A, RPUSD3, RPUSD4, RSAD1, RTN4IP1, SAMM50, SARDH, SARS1, SARS2, SCCPDH, SCO1, SCP2, SDHA, SDHAF2, SDHAF3, SDHAF4, SDHB, SDHC, SDHD, SDSL, SECISBP2, SEPTIN4, SERAC1, SERHL2, SETD9, SFXN1, SFXN2, SFXN3, SFXN4, SFXN5, SHMT1, SHMT2, SIRT3, SIRT5, SLC16A1, SLC22A4, SLC25A1, SLC25A10, SLC25A11, SLC25A12, SLC25A13, SLC25A14, SLC25A15, SLC25A16, SLC25A18, SLC25A19, SLC25A2, SLC25A20, SLC25A21, SLC25A22, SLC25A23, SLC25A24, SLC25A25, SLC25A26, SLC25A27, SLC25A28, SLC25A29, SLC25A3, SLC25A30, SLC25A31, SLC25A32, SLC25A33, SLC25A34, SLC25A35, SLC25A36, SLC25A37, SLC25A39, SLC25A4, SLC25A40, SLC25A42, SLC25A43, SLC25A44, SLC25A46, SLC25A47, SLC25A48, SLC25A5, SLC25A51, SLC25A6, SLC30A6, SLC30A9, SLIRP, SMDT1, SNAP29, SND1, SNPH, SOD1, SPATA20, SPG7, SPR, SPRYD4, SPTLC2, SQOR, SRSF9, SSBP1, ST20-MTHFS, STAR, STARD7, STOML2, STX17, SUCLA2, SUCLG1, SUCLG2, SUGCT, SUOX, SUPV3L1, SURF1, SYNJ2BP, TACO1, TAMM41, TAP1, TARS2, TATDN3, TCAIM, TCIRG1, TDRKH, TEFM, TFAM, TFB1M, TFB2M, THEM4, THEM5, THG1L, THNSL1, TIMCC, TIMM10, TIMM10B, TIMM13, TIMM17A, TIMM17B, TIMM21, TIMM22, TIMM23, TIMM44, TIMM50, TIMM8A, TIMM8B, TIMM9, TIMMDC1, TK2, TMEM11, TMEM126A, TMEM143, TMEM14C, TMEM160, TMEM186, TMEM223, TMEM65, TMEM70, TMLHE, TMTC1, TOMM20, TOMM22, TOMM34, TOMM40, TOMM40L, TOMM7, TOMM70, TOP1MT, TOP3A, TRAP1, TRIAP1, TRIT1, TRMT10C, TRMT11, TRMT2B, TRMT61B, TRMU, TRNT1, TRUB2, TSFM, TSHZ3, TSPO, TST, TTC19, TUFM, TWNK, TXN, TXN2, TXNDC12, TXNRD1, TXNRD2, UCP1, UCP2, UCP3, UNG, UQCC1, UQCC2, UQCC4, UQCR10, UQCR11, UQCRB, UQCRC1, UQCRC2, UQCRFS1, UQCRH, UQCRQ, UXS1, VAMP1, VAMP8, VARS2, VDAC1, VDAC2, VDAC3, VWA8, WARS2, XPNPEP3, YARS2, YBEY, YME1L1, ZBED5

Column: pone.0170458.s007.xlsx-Sheet3-BAD
Genes (1100): AADAT, AARS2, AASS, ABAT, ABCA9, ABCB10, ABCB6, ABCB7, ABCB8, ABCC12, ABCD1, ABCD2, ABCD3, ABCF2, ABHD10, ABHD11, ACAA1, ACAA2, ACACA, ACACB, ACAD10, ACAD11, ACAD8, ACAD9, ACADL, ACADM, ACADS, ACADSB, ACADVL, ACAT1, ACAT2, ACLY, ACO1, ACO2, ACOT13, ACOT2, ACOT9, ACOX3, ACP6, ACSF2, ACSF3, ACSL1, ACSL4, ACSL5, ACSM1, ACSM2A, ACSM3, ACSM4, ACSM5, ACSS1, ACYP2, ADCK1, ADCK2, ADCK5, ADHFE1, ADO, ADSL, AFG1L, AFG3L2, AGK, AGMAT, AGPAT5, AGPS, AGR2, AGXT, AGXT2, AIFM1, AIFM2, AIFM3, AK2, AK3, AK4, AKAP1, AKAP10, AKR1B15, AKR7A2, ALAS1, ALAS2, ALDH18A1, ALDH1B1, ALDH1L1, ALDH1L2, ALDH2, ALDH3A2, ALDH4A1, ALDH5A1, ALDH6A1, ALDH7A1, ALDH9A1, ALKBH1, ALKBH7, AMACR, AMT, ANGEL2, ANKRD26, APEX2, APOO, APOOL, ARG2, ARMC1, ARMC10, AS3MT, ASAH2, ATAD1, ATAD3A, ATAD3B, ATIC, ATP10D, ATP5F1A, ATP5F1B, ATP5F1C, ATP5F1D, ATP5F1E, ATP5IF1, ATP5MC1, ATP5MC2, ATP5MC3, ATP5ME, ATP5MF, ATP5MF-PTCD1, ATP5MG, ATP5MK, ATP5PB, ATP5PD, ATP5PF, ATP5PO, ATPAF1, ATPAF2, AUH, AURKAIP1, BAK1, BAX, BBOX1, BCAT1, BCAT2, BCKDHA, BCKDHB, BCKDK, BCL2, BCL2L13, BCS1L, BDH1, BID, BLOC1S1, BOLA1, BPHL, C15orf61, C1QBP, C2orf69, C6orf136, C8orf82, CA5A, CA5B, CARS2, CASP8, CBR4, CCDC127, CCDC136, CCDC51, CCDC90B, CCT7, CDC25C, CERK, CHAT, CHCHD1, CHCHD10, CHCHD2, CHCHD3, CHCHD4, CHCHD5, CHCHD6, CHCHD7, CHDH, CISD1, CISD3, CKMT1A, CKMT1B, CKMT2, CLIC4, CLPB, CLPP, CLPX, CLYBL, CMC1, CMC2, COA1, COA3, COA5, COA6, COA7, COA8, COASY, COMT, COMTD1, COQ10A, COQ10B, COQ2, COQ3, COQ4, COQ5, COQ6, COQ7, COQ8A, COQ8B, COQ9, CORO7, COX10, COX11, COX14, COX15, COX16, COX17, COX18, COX20, COX4I1, COX4I2, COX5A, COX5B, COX6A1, COX6A2, COX6B1, COX6B2, COX6C, COX7A1, COX7A2, COX7A2L, COX7B, COX7C, COX8A, COX8C, COXFA4, COXFA4L3, CPOX, CPS1, CPT1A, CPT1B, CPT1C, CPT2, CRAT, CRLS1, CROT, CRY1, CRYZ, CS, CTPS2, CTU1, CYB5B, CYB5R1, CYB5R2, CYC1, CYCS, CYP11A1, CYP11B1, CYP11B2, CYP24A1, CYP27A1, CYP27B1, D2HGDH, DACT2, DAP3, DARS2, DBT, DCAF5, DCAKD, DCXR, DDAH1, DDX28, DECR1, DELE1, DEPP1, DGLUCY, DGUOK, DHODH, DHRS1, DHRS4, DHRS4L2, DHTKD1, DHX29, DIABLO, DLAT, DLD, DLST, DMAC2, DMAC2L, DMGDH, DNAJA3, DNAJC11, DNAJC15, DNAJC19, DNAJC27, DNAJC30, DNAJC4, DNLZ, DRG2, DUS2, DUSP26, DUT, EARS2, ECH1, ECHDC3, ECHS1, ECI1, ECI2, ECSIT, EEFSEC, EFHD1, EHHADH, ELAC2, ELN, EMC2, ENDOG, ERAL1, ETFA, ETFB, ETFDH, ETFRF1, ETHE1, EXOG, FAHD1, FAHD2A, FAM162A, FAM185A, FARS2, FASN, FASTK, FASTKD1, FASTKD2, FASTKD3, FASTKD4, FASTKD5, FDPS, FDX1, FDX2, FDXR, FECH, FH, FIS1, FITM2, FKBP10, FKBP8, FLAD1, FOXRED1, FPGS, FTH1, FTMT, FUNDC2, FXN, GADD45GIP1, GALC, GATB, GATC, GATD3, GATM, GCAT, GCDH, GCSH, GDAP1, GFER, GFM1, GFM2, GHITM, GK, GK2, GLDC, GLOD4, GLRX, GLRX2, GLRX5, GLS, GLS2, GLUD1, GLYAT, GLYCTK, GMPPB, GNG5, GOT2, GPAM, GPD1, GPD2, GPT2, GPX1, GPX4, GRHPR, GRPEL1, GRPEL2, GRSF1, GSR, GSTK1, GSTZ1, GTPBP10, GTPBP3, GTPBP6, GTPBP8, GUF1, GUK1, HADH, HADHA, HADHB, HAGH, HAO2, HARS2, HCCS, HDDC2, HDHD3, HDHD5, HEBP1, HEMK1, HIBADH, HIBCH, HIGD1A, HIGD2A, HINT2, HK1, HK2, HK3, HMGCL, HMGCS2, HOGA1, HSCB, HSD17B10, HSD17B4, HSD17B8, HSD3B1, HSDL1, HSDL2, HSPA9, HSPB7, HSPD1, HSPE1, HTRA2, IARS2, IBA57, IDE, IDH1, IDH2, IDH3A, IDH3B, IDH3G, IDI1, IMMP2L, IMMT, IQCE, IREB2, ISCA1, ISCA2, ISCU, ISOC2, IVD, KARS1, KGD4, KIF1B, KRT5, KYAT3, KYNU, L2HGDH, LACTB, LACTB2, LAMC1, LAMTOR5, LAP3, LARS2, LDHA, LDHAL6B, LDHB, LDHD, LETM1, LETMD1, LIAS, LIPT1, LIPT2, LONP1, LRPPRC, LYRM1, LYRM2, LYRM4, LYRM7, MACROD1, MALSU1, MAOA, MAOB, MARS2, MAT2B, MAVS, MCAT, MCCC1, MCCC2, MCEE, MCU, MCUR1, MDH1, MDH2, ME1, ME2, ME3, MECR, METAP1D, METTL15, METTL17, METTL8, MFN1, MFN2, MGARP, MGME1, MGST3, MICOS10, MICOS13, MICU1, MICU2, MIEF1, MIMS1, MIPEP, MISO1, MIX23, MLYCD, MMAB, MMACHC, MMADHC, MMUT, MOBP, MOCS1, MPC1, MPC2, MPST, MPV17, MPV17L2, MRM1, MRM2, MRM3, MRPL1, MRPL10, MRPL11, MRPL12, MRPL13, MRPL14, MRPL15, MRPL16, MRPL17, MRPL18, MRPL19, MRPL2, MRPL20, MRPL21, MRPL22, MRPL23, MRPL24, MRPL27, MRPL28, MRPL3, MRPL30, MRPL32, MRPL33, MRPL34, MRPL35, MRPL36, MRPL37, MRPL38, MRPL39, MRPL4, MRPL40, MRPL41, MRPL42, MRPL43, MRPL44, MRPL45, MRPL46, MRPL47, MRPL48, MRPL49, MRPL50, MRPL51, MRPL52, MRPL53, MRPL54, MRPL55, MRPL57, MRPL58, MRPL9, MRPS10, MRPS11, MRPS12, MRPS14, MRPS15, MRPS16, MRPS17, MRPS18A, MRPS18B, MRPS18C, MRPS2, MRPS21, MRPS22, MRPS23, MRPS24, MRPS25, MRPS26, MRPS27, MRPS28, MRPS30, MRPS31, MRPS33, MRPS34, MRPS35, MRPS5, MRPS6, MRPS7, MRPS9, MRRF, MRS2, MSRA, MSRB2, MT-ATP6, MT-ATP8, MT-CO1, MT-CO2, MT-CO3, MT-CYB, MT-ND1, MT-ND2, MT-ND3, MT-ND4, MT-ND4L, MT-ND5, MT-ND6, MTCH1, MTCH2, MTCP1, MTERF1, MTERF2, MTERF3, MTERF4, MTFMT, MTFP1, MTFR1, MTG1, MTG2, MTHFD1, MTHFD1L, MTHFD2, MTHFD2L, MTHFS, MTIF2, MTIF3, MTO1, MTPAP, MTRES1, MTRF1, MTRF1L, MTX1, MTX2, MUL1, MUTYH, MYL10, NADK2, NAGS, NARS1, NARS2, NAXD, NAXE, NBR1, NCOA4, NDUFA1, NDUFA10, NDUFA11, NDUFA12, NDUFA13, NDUFA2, NDUFA3, NDUFA5, NDUFA6, NDUFA7, NDUFA8, NDUFA9, NDUFAB1, NDUFAF1, NDUFAF2, NDUFAF3, NDUFAF4, NDUFAF5, NDUFAF6, NDUFAF7, NDUFAF8, NDUFB10, NDUFB11, NDUFB2, NDUFB3, NDUFB4, NDUFB5, NDUFB6, NDUFB7, NDUFB8, NDUFB9, NDUFC1, NDUFC2, NDUFS1, NDUFS2, NDUFS3, NDUFS4, NDUFS5, NDUFS6, NDUFS7, NDUFS8, NDUFV1, NDUFV2, NDUFV3, NEU4, NFS1, NFU1, NFXL1, NGRN, NIF3L1, NIPSNAP1, NIPSNAP2, NIPSNAP3A, NIPSNAP3B, NIT1, NLN, NLRX1, NME1, NME1-NME2, NME2, NME3, NME4, NME6, NNT, NOA1, NRDC, NSUN3, NSUN4, NT5C, NT5C3A, NT5DC2, NT5DC3, NT5M, NTHL1, NUBPL, NUCB2, NUDT13, NUDT19, NUDT2, NUDT6, NUDT8, NUDT9, OAT, OCIAD1, ODAD2, OGDH, OGDHL, OGG1, OMA1, OPA1, OPA3, OSGEPL1, OTC, OXA1L, OXCT1, OXLD1, OXNAD1, OXR1, OXSM, P4HB, PACRG, PAICS, PAK5, PAM16, PANK2, PARK7, PARL, PARS2, PC, PCBD2, PCCA, PCCB, PCK2, PDE12, PDF, PDHA1, PDHA2, PDHB, PDHX, PDK1, PDK2, PDK3, PDK4, PDP1, PDP2, PDPR, PDSS1, PDSS2, PEX11B, PGAM5, PGS1, PHB1, PHB2, PHYH, PHYHIPL, PHYKPL, PIGY, PINK1, PISD, PITRM1, PLA2G15, PLGRKT, PLPBP, PMPCA, PMPCB, PNKD, PNPLA8, PNPO, PNPT1, POLDIP2, POLG, POLG2, POLRMT, PPA2, PPIF, PPM1K, PPOX, PPTC7, PRDX1, PRDX2, PRDX3, PRDX4, PRDX5, PRDX6, PRELID1, PRELID2, PRELID3A, PRELID3B, PREPL, PRICKLE4, PRODH, PRODH2, PRORP, PRR5L, PRSS35, PRXL2A, PSTK, PTCD1, PTCD2, PTCD3, PTGES2, PTGR2, PTGR3, PTPMT1, PTRH1, PTRH2, PTS, PUS1, PUSL1, PXMP2, PYCR1, PYCR2, PYURF, QDPR, QRSL1, QTRT1, RAB11A, RAB11B, RAB11FIP5, RAB1B, RAB24, RAB32, RAB35, RAB3D, RAB4B, RAB5IF, RAB8B, RARS1, RARS2, RBFA, RCC1L, RCN2, RDH13, RDH14, REXO2, RFK, RHOA, RHOT1, RHOT2, RIDA, RILP, RIPOR3, RMDN1, RMDN3, RMND1, RNASEH1, ROMO1, RPIA, RPL10A, RPL34, RPL35A, RPS14, RPS15A, RPUSD3, RPUSD4, RSAD1, RTN4IP1, SAMM50, SARDH, SARS2, SCCPDH, SCO1, SCO2, SCP2, SDHA, SDHAF2, SDHAF3, SDHAF4, SDHB, SDHC, SDHD, SDSL, SECISBP2, SERAC1, SERHL2, SETD9, SFXN1, SFXN2, SFXN3, SFXN4, SFXN5, SHMT1, SHMT2, SIRT3, SIRT5, SLC16A1, SLC22A4, SLC25A1, SLC25A10, SLC25A11, SLC25A12, SLC25A13, SLC25A14, SLC25A15, SLC25A16, SLC25A18, SLC25A19, SLC25A2, SLC25A20, SLC25A21, SLC25A22, SLC25A23, SLC25A24, SLC25A25, SLC25A26, SLC25A27, SLC25A28, SLC25A29, SLC25A3, SLC25A30, SLC25A31, SLC25A32, SLC25A33, SLC25A34, SLC25A35, SLC25A36, SLC25A37, SLC25A39, SLC25A4, SLC25A40, SLC25A42, SLC25A43, SLC25A44, SLC25A46, SLC25A47, SLC25A48, SLC25A5, SLC25A51, SLC25A6, SLC30A6, SLC30A9, SLIRP, SMDT1, SNAP29, SND1, SNPH, SOD1, SOD2, SPATA20, SPG7, SPR, SPRYD4, SPTLC2, SQOR, SRSF9, SSBP1, ST20-MTHFS, STAR, STARD7, STOML2, STX17, SUCLA2, SUCLG1, SUCLG2, SUGCT, SUOX, SUPV3L1, SURF1, SYNJ2BP, TACO1, TAMM41, TAP1, TARS2, TATDN3, TCAIM, TCIRG1, TDRKH, TEFM, TFAM, TFB1M, TFB2M, THEM4, THEM5, THG1L, THNSL1, TIMCC, TIMM10, TIMM10B, TIMM13, TIMM17A, TIMM17B, TIMM21, TIMM22, TIMM23, TIMM44, TIMM50, TIMM8A, TIMM8B, TIMM9, TIMMDC1, TK2, TMEM11, TMEM126A, TMEM143, TMEM14C, TMEM160, TMEM186, TMEM223, TMEM65, TMEM70, TMLHE, TMTC1, TOMM20, TOMM22, TOMM34, TOMM40, TOMM40L, TOMM7, TOMM70, TOP1MT, TOP3A, TRAP1, TRIAP1, TRIT1, TRMT10C, TRMT11, TRMT2B, TRMT61B, TRMU, TRNT1, TRUB2, TSFM, TSHZ3, TSPO, TST, TTC19, TUFM, TXN, TXN2, TXNDC12, TXNRD1, TXNRD2, UCP1, UCP2, UCP3, UNG, UQCC1, UQCC2, UQCC4, UQCR10, UQCR11, UQCRB, UQCRC1, UQCRC2, UQCRFS1, UQCRH, UQCRQ, UXS1, VAMP1, VAMP8, VARS2, VDAC1, VDAC2, VDAC3, VWA8, WARS2, XPNPEP3, YARS2, YBEY, YME1L1, ZBED5
